Paper: PMC6743792
Source: Rummagene, which extracts columns of genes from supplementary tables. Genes are given as human symbols even where the study used another organism, and not in the table's order.

Column: pcbi.1007317.s002.xlsx-Sheet1-Unnamed_6
Caption: in KEGG. BONITA correctly found corresponding disease pathways to be significant in 22/36 datasets (**S2 Table**)  BONITA results summary for human disease data set.Results of BONITA simulation across human disease data sets (p-values) along with the number of drug targets and, if applicable, p value of t test of impact scores between drug targets and non-drug target nodes.(XLSX)  Click here for additional data file
Genes (14): ABL1, APAF1, CALM3, EGF, FAS, FLT3, GNAQ, HGF, IGH, NCOA4, NTRK1, PIK3CB, PML, TNFRSF1A

Column: pcbi.1007317.s002.xlsx-Sheet1-Unnamed_7
Genes (19): ADRB1, AKT1, ARAF, CALM1, CASP9, CDC42, CDKN1A, EGFR, FLT3, GNAQ, GRB2, HRAS, MDM2, PAX8, PDGFB, PIK3R3, PPARG, PSEN1, PSEN2
